Source: Rummagene, which extracts columns of genes from supplementary tables. Genes are given as human symbols even where the study used another organism, and not in the table's order.

Genes (22): PMM2 PURA BRAT1 PRICKLE1 KCTD7 KDM5C CHD2 SLC2A1 ATP1A3 FOXG1 SCN1B IQSEC2 NPC1 ALDH5A1 ASPA GNAO1 CDKL5 AP4M1 TPP1 CLN5 MFF PRRT2
Column: fneur-13-855134.nxml--Unnamed_4
Caption: Tables 1, **2**  Demographic, clinical, and molecular genetics features of patients with developmental encephalopathies presenting with epilepsy and hypokinetic movement disorders (Group B)Gene or cromosomal region Gene variant o cnvWDR45HIBCHQPDRATP7AMECP2KCND3DHDDSKCNQ2CLN6MeCP2SCN1ASYNGAP1WARS2ADSL

Paper: PMC9251420
